Paper: PMC12001698
Source: Rummagene, which extracts columns of genes from supplementary tables. Genes are given as human symbols even where the study used another organism, and not in the table's order.

Column: 40001_2025_2528_MOESM2_ESM.xlsx-Sheet1-Table_S2_Primers_used_in_this_study
Genes (8): CD36, GAPDH, IL10, IL17A, IL22, IL5, IL6, MUC2
